Paper: PMC13742349
Source: Rummagene, which extracts columns of genes from supplementary tables. Genes are given as human symbols even where the study used another organism, and not in the table's order.

Column: v1.xml-TABLE_3-Gene
Genes (6): EXT1, GNAS, IDH1, NF1, PFN1, TP53
